Source: Rummagene, which extracts columns of genes from supplementary tables. Genes are given as human symbols even where the study used another organism, and not in the table's order.

Genes (10): TLR10, TLR6, TLR3, TLR7, TLR8, TLR2, TLR1, TLR5, TLR4, TLR9
Column: 1471-2148-11-368.nxml--Sites_under_positive_selection_identified_by_different_methods_a; 1471-2148-11-368.nxml--Number_of_sites_under_positive_selection_identified_in_each_domain_of_gene
Caption: its ectodomain domain than other TLRs and contains an irregular segment of 26 to **3**  Positively selected sites predicted to affect TLR function based on their location in the three-dimensional structuresTLR1TLR2TLR3TLR4TLR8

Genes (5): TLR4, TLR3, TLR2, TLR8, TLR1
Column: 1471-2148-11-368.nxml--Gene

Paper: PMC3276489
